Gene lists read by software from the paper's tables and supplementary files (Rummagene). Names were converted to human gene symbols, whatever the organism studied; row order is not kept.

Genes (20): FAT3 DNAH9 PXDNL ADAMTS12 EGFR USH2A DMD ASPM ANK2 MUC16 TTN NAV3 SPTA1 STK11 ADGRL3 TP53 ZFHX4 RYR2 KRAS KEAP1
Column: 12864_2018_Article_4958.nxml--Gene
Caption: presented by MHC Class I molecules were predicted by NetMHCPan2.4 binding algorithm (Additional file **1**)  Top mutated genes with predicted HLA DRB1 binding neo-peptides in lung adenocarcinoma patients in this studyKRASTTNRYR2MUC16TP53USH2AZFHX4KEAP1STK11FAT3NAV3EGFRSPTA1ANK2ADAMTS12PXDNLDMDASPMLPHN3DNAH9

Paper: PMC6090856
